Gene lists read by software from the paper's tables and supplementary files (Rummagene). Names were converted to human gene symbols, whatever the organism studied; row order is not kept.

Genes (6): ALCAM CD14 CD34 NT5E PTPRC THY1
Column: ijms-21-04823.nxml--Cell_Surface_Marker
Caption: using flow cytometry analysis. Antibodies used for flow and their descriptions are listed in **Table 2**  Cell surface markers utilized for immunophenotypingCD166CD73CD90CD105CD106/VCAM1CD45CD34CD14CD11b

Paper: PMC7404054
